Paper: PMC10182070
Source: Rummagene, which extracts columns of genes from supplementary tables. Genes are given as human symbols even where the study used another organism, and not in the table's order.

Column: 41467_2023_38010_MOESM6_ESM.xlsx-Figure_1D-Unnamed_1
Genes (6): EZH2 KDM2B NUCKS1 TCF7 TET1 ZMYND8

Column: 41467_2023_38010_MOESM6_ESM.xlsx-Figure_4J-Unnamed_1
Genes (6): ECH1 ETFDH FABP1 FABP4 HMGCS2 MLYCD

Column: 41467_2023_38010_MOESM6_ESM.xlsx-Supplemental_Figure_3F-Unnamed_1
Genes (16): ACAA2 ACSL1 ACSL3 ANGPTL4 ECH1 ETFDH FABP1 FABP3 FABP4 HMGCS2 ILK KLF10 MLYCD NCOA6 PDPK1 PTEN
